Paper: PMC10055394 (part 2 of 2)
Source: Rummagene, which extracts columns of genes from supplementary tables. Genes are given as human symbols even where the study used another organism, and not in the table's order.

Column: media-1.xlsx-7_DGAC_epithelial_scRNA-seq-Unnamed_16
Genes (93): ZNF281, ESF1, WDR74, H4C5, MYC, BRD2, ZNF830, TRA2B, IER3, GADD45B, RPS5, H1-2, RSBN1L, SON, NCOR1, CLK1, PLCG2, IFRD1, BDP1, LRRN3, HES1, SPEN, NEFL, TBCC, ARL14, UBE2S, KRT18, PRRC2C, TAF1D, PPP1R10, RPS27, RNF113A, SOX4, NXF1, TAF7, H2BC21, RPL22L1, TUBA1B, CENPV, HSPD1, HSPA8, PPP1R15A, GOLGA4, SLC38A2, CD320, TESC, SRSF7, RGS2, ID3, PCF11, YME1L1, CENPF, CHMP1B, SPRR2D, DNAJA1, SLC6A19, H2BC9, MKI67, TERF2IP, SAT1, ID2, PTTG1, HEXIM1, PRPF38B, ZFAND2A, ANKRD11, UBB, JUNB, NTS, HSP90AA1, NFKBIA, LYZ, CDK11A, PMAIP1, RSRC2, PGM2L1, IER2, H2BC15, IER5, PGC, ZFP36L2, AGR2, HSPA1A, DDIT3, DNAJB1, BTG1, HSPA5, GSTP1, JUN, SPINK2, HSPA1B, CITED2, SLC3A2

Column: media-1.xlsx-7_DGAC_epithelial_scRNA-seq-Unnamed_17
Genes (99): KRT18, KRT6B, DDX5, LITAF, MT1H, SAP30BP, TK1, KLK10, LMF2, KLF2, AGGF1, IFI27, GSTP1, RDH5, PRAP1, S100A14, MT-CO3, MT1G, NFATC2IP, APOA1, SH3KBP1, HEXB, MSMB, CD99, H4C3, HLA-A, H1-10, MYO15B, RARRES1, HHEX, UBALD2, NPW, RPL37, TPPP3, S100P, UBE2C, TRIM44, IFI27L2, B2M, PDHX, CDK5RAP3, IQGAP2, ATF7IP2, FOXF2, POLK, PTMS, FAM169A, MKI67, HLA-B, MT1E, DGKZ, AKR1B1, IGFBP2, SPINK1, CKS2, SERPINA3, H3-3B, HES4, TUBA1B, POC5, UBB, OLFM4, LUC7L3, VMP1, TESC, MDK, PGM2L1, UNC13D, PPP1R14A, MT1X, CD44, BIRC5, ARL16, NSA2, PSCA, RPS25, CRIP1, HMGB2, FTH1, CLTB, HSP90AA1, UBE2S, ENC1, LAMB3, LYZ, NQO1, MT2A, SKIL, BPIFB1, RAD9A, RPS5, APIP, MT-CYB, CTSE, TIMP1, PSMB9, ANXA2, CDK1, SLPI

Column: media-1.xlsx-7_DGAC_epithelial_scRNA-seq-Unnamed_18
Genes (88): KLRC3, CCR7, POMC, MALL, CAV2, DMKN, HCST, KLRB1, CD3D, LIMS2, TNIP3, GYPC, CAPZA2, TMIGD2, ANXA1, SPMIP8, GAL, PHLDA1, ST8SIA1, GPR18, CD37, ZNF80, PGLYRP2, STMN3, NELL2, AKAP12, CD40LG, MS4A1, CX3CR1, NCR3, CCL4L2, IGFBP6, CD8B, PPP1R16B, PARVG, TGFBI, S100B, CHST2, HRH2, CD244, GIMAP4, BTLA, PRCD, ZNF208, TIGIT, AREG, TPM2, SLA2, LTA, DTHD1, IL16, GMFG, ABCD2, PTP4A1, KLRF1, TENM1, KIR3DL2, SELL, TIPE2, S1PR1, IL21R, XCL1, HPGD, PECAM1, CRTAM, IL7R, NAP1L3, RBP1, WDR86, ZNF831, MET, GREM2, CD48, TES, ZNF677, KLRC2, LGALS1, RASGRF2, GIMAP6, THEMIS, TUBB3, LDHB, KLRC4, CPA5, EMP3, CD52, ZBTB16, FXYD7

Column: media-1.xlsx-7_DGAC_epithelial_scRNA-seq-Unnamed_19
Genes (94): NCR3, SERPINA3, PRAF2, UPK1B, NAP1L3, SPINK2, CD9, APOL1, SOD2, GCSAM, BPIFB1, ARPC1B, MSI2, USP11, DMKN, EIF1AY, NICOL1, STING1, CD244, H2BC9, EPSTI1, LY6E, KRT17, CASP1, SRGN, HEXB, IFITM2, PLAC8, LDHB, FYN, IGFBP2, TIMP1, IFITM1, HLA-A, MYL9, CARD16, MX1, PRNP, CD74, CD55, MACROD2, AKR1B1, ARHGDIB, SFTA2, LTA, IFITM3, RCAN1, HLA-DRB1, OLFM4, MAD1L1, SPMIP8, TCF25, ABRACL, TESC, RNASE1, ERGIC2, C12orf57, SERPINA1, TYMP, FXYD5, TNFSF10, RPS5, RPS4Y1, IFI27, CNKSR2, NNMT, LGALS1, IL2RG, GAL, S100A4, PTMS, CLIC6, SPINK1, MIA, AGR3, TFF3, WFDC2, FAM3D, IFI6, ICAM3, MX2, TPM2, TENM1, SLC2A14, LIPA, LYZ, SLPI, TIPE2, TFF2, FAM107B, HLA-B, GNGT2, LITAF, CFB

Column: media-1.xlsx-7_DGAC_epithelial_scRNA-seq-Unnamed_20
Genes (96): APOA1, KRT7, GKN2, ANXA10, LDHB, UNC13D, WDR86, TFF1, GAL, BMAL2, AKR1C3, ST3GAL1, CHMP1B, PTGR1, TK1, SPMIP8, S100A14, DDX5, ABHD3, CLTB, RPS4Y1, EIF1AY, SOCS3, PSCA, KLK8, S100A6, EGR1, GPX3, KLK7, TPM2, TUBA4A, HES4, CLU, SAP30BP, PPP1R14A, RGS5, GCSAM, HLA-A, UBALD2, B2M, GSTP1, LAMB3, RAMP1, H3-3B, HSP90AA1, MFGE8, KLHL42, KRAS, CDHR2, RPL37, CTSE, SDCBP2, DUSP2, DNAJB1, AKR1B1, ISG15, ALDH3A1, FABP5, CAPN8, GSTM3, PRSS2, SLPI, LITAF, TIMP1, HLA-C, SLC5A5, ISG20, CMAS, AKR1C2, LEPROTL1, ADD3, MSN, NQO1, S100A16, CYTH1, SLC2A14, S100P, FTL, IGFBP2, FN1, PLAUR, H1-2, SARAF, PRAP1, UPP1, NPW, IFI27, AKR1B10, VMP1, MSMB, LAMA3, CCK, TUBB3, PRSS1, CLDN18, MDK

Column: media-1.xlsx-7_DGAC_epithelial_scRNA-seq-Unnamed_21
Genes (98): MT1E, CDHR2, KRT23, HLA-B, TIMP1, CD9, TUBA1B, ZFP36, EEIG1, MUC5AC, TSPAN1, IER3, TMC5, SFTA2, NQO1, GOLM1, ANKRD11, SLC20A1, FXYD5, HMGB2, FOS, CDK10, TK1, SOCS3, DDX5, AGR3, ANXA1, MKI67, ADIRF, KLK11, GSTP1, VMP1, AQP5, EGR1, MIA, S100A10, TESC, TFF1, DST, S100A4, SERPINA1, TSPAN8, RRM2, LYZ, ID1, LAIR2, KLK10, NHLRC3, CEACAM6, MYADM, S100A6, FOSB, GLG1, HECTD1, JUNB, TM4SF4, CTSE, H4C3, S100A14, REG4, VPS13A, ARHGEF1, KRT7, TFF2, TPPP3, COL17A1, IGFBP4, GABRP, RHOB, TOP2A, SNRNP200, LENG8, CLTB, HLA-F, MALL, CNN2, H3-3B, JUN, LY75, VAMP8, KRT18, KANSL1, TAP1, TACC1, EFHC1, ANXA2, SPINK1, IER2, UNC13D, CRIP1, ATF6B, MT-CO3, KLF6, HLA-A, SYTL1, IFI27L2, KRT19, KLF2

Column: media-1.xlsx-7_DGAC_epithelial_scRNA-seq-Unnamed_22
Genes (93): FTL, NOG, HSPA1B, CAPN8, SPMIP8, CEACAM5, NQO1, PRCD, NDRG1, FOSB, HLA-A, GCSAM, ID1, PADI4, MT-ND5, NDRG2, ANPEP, SAT1, MT-CYB, TMIGD2, SLC38A2, KLF6, CHST2, SEC61G, CTSE, MSMB, TFF3, CCNL1, TRIM31, SLC2A14, FABP1, FOS, PRKAR2B, NHS, EGFR, CEACAM6, REG4, S100A10, NEFL, SPINK1, TFF2, FCGBP, TNFSF8, CYP3A5, S100A14, BRD2, HRH2, RND3, TFF1, ZFP36L2, SLC40A1, CELF1, SPINK2, JUN, CA2, FABP5, AKAP13, LYZ, S100P, TFRC, KRT18, RNASE1, JUNB, DUSP1, IDH1, POMC, GTSF1, PHF3, EGR1, IER2, ACTG1, TESC, IER3, TARS3, GSTP1, RHOB, DDX3X, GNGT2, CHI3L2, LTA, AKR1B10, CLDN18, CDH17, MT-ND3, ONECUT2, VEGFA, KRT19, ANXA2, HSPA1A, WDR86, MT-ND4L, MAL, AKR1C3

Column: media-1.xlsx-7_DGAC_epithelial_scRNA-seq-Unnamed_23
Genes (82): HCK, THEMIS, SPMIP8, RPL37, ABI3, LTA, PDZD4, ZBTB16, ADTRP, PNMA5, SPINK2, GPR18, POMC, PGLYRP2, NEFL, SH2D3C, AKR1C3, C1orf162, NEUROD2, REG1A, NCR3, RAB39B, ZCCHC18, RPS27, PSCA, CPA5, IL2RA, FCRL3, OSM, ZNF492, XCL1, BCL2A1, ST8SIA4, MT-ND3, KCNK12, SPINK1, HLA-DRA, CCR2, BPIFB1, GCSAM, CD244, INSL3, NTNG2, NAP1L3, GPR150, SLAMF1, TMEM200A, CD200, WNT1, SNX20, MS4A1, GIMAP8, SPDYE16, FXYD7, KIF19, CLMP, LYZ, WDR86, CXCL17, ZNF677, ACSL6, CACNA1I, TIPE2, RGPD2, CD200R1, BTLA, TRIM61, TMEM71, TNFSF8, PGC, TLR9, GALNT8, RGL4, PNMA3, ANXA10, OCM, UBASH3A, CXCR6, ST8SIA1, CCR9, PRSS57, TSPAN18

Column: media-1.xlsx-8_DGAC_subtype_gene_list-Unnamed_1
Genes (97): SPTSSA, ATP6V0E2, SNCG, TRPS1, RGS10, CKB, CRABP1, TTC19, CLDN3, NCOR1, NR2F2, BNIP3, CRACR2B, TOMM7, CASP14, MAGED2, SNRPN, PVALB, SLC2A4RG, GAMT, BEX4, CDC42SE1, TSC22D3, LTB, QPRT, UCP2, BPIFA2, NTS, MUC5B, ARHGDIB, HES4, TCEAL4, SPINK8, CIRBP, NUPR2, CITED2, PLEKHH2, SOCS2, NPW, PTMS, MESP1, ANXA6, SERHL2, HAX1, RGS16, FNBP1, SMARCA2, BTG1, RGS4, XBP1, CLIC3, CEP15, APOD, RBP1, GATA3, STMN1, RPS27, A1BG, CAMK1D, BAMBI, GADD45B, SLCO3A1, CORO1A, SLC6A19, IDI1, PGC, IL7R, ATP6V1G1, NCOR2, ARLN, YPEL3, MUCL1, VAMP5, CBX6, CD52, RDX, TFAP2B, NUPR1, ZNF75A, LRRC26, PBX1, ANKRD30A, VAMP2, EVL, CRABP2, NME4, CD3D, LRRC15, FGFR1, HMGB3, CXCR4, BPIFB1, KRT81, EFHD1, CALML5, ID2, FGF12

Column: media-1.xlsx-8_DGAC_subtype_gene_list-Unnamed_2
Genes (99): CEACAM5, ATP10B, TSPAN1, LYZ, ARL14, CEACAM6, MIA, ADH1C, LMO7, ANXA13, KLK11, GSTP1, BAIAP2L1, CCK, TESC, S100A10, IER3, FGFR2, PDZK1IP1, CAPN8, H3-3B, TM4SF1, WFDC2, TRIM31, MUC20, TFF2, FCGBP, SPINK1, S100P, AKR1C3, S100A14, GABRP, CLDN18, AKR1B10, ANPEP, AOC1, SFTA2, MUC13, PRAP1, ANXA2, CDH17, TM4SF4, CD59, ACTG1, PRSS2, FTL, ALDH3A1, SERPINA1, RNASE1, IGFBP2, PLAUR, OLFM4, SERPINA3, FABP1, CTSE, AGR3, ONECUT2, CDHR2, PRSS1, SDC1, ID1, SULT1C2, KLK10, PIGR, SYT8, MDK, DST, PHGR1, WDR11, ANXA10, LCN2, HLA-A, IFI27, CLDN4, GOLM1, KRT17, CYP3A5, SDCBP2, VSIG1, PLAC8, REG4, LAMB3, MUC3A, SLC40A1, NDRG2, SLPI, CLTB, VMP1, IL1R2, S100A6, TIMP1, FAM3D, LIPH, PSCA, MSLN, APOL1, TSPAN8, LAMA3, TMC5

Column: media-1.xlsx-9_Pathway_score-EMT_score
Genes (7): TCF4, TWIST1, GSC, FOXC2, ZEB2, SIX1, TCF3

Column: media-1.xlsx-10_DGAC_and_Normal_scRNA-seq-Unnamed_1
Genes (99): ELF3, SSR4, ANXA10, AGR3, CLU, CYSTM1, CRIP1, FABP1, LAPTM4A, REG4, MUC1, MT-CO1, TMEM176A, CEACAM6, TSC22D1, TMC5, TSPAN8, CYP3A5, TFF1, TFF2, TNFRSF12A, ANXA13, CTSB, CA9, CAPS, RNASE1, AOC1, MT-ND5, KRT19, MT-CO3, SULT1C2, ZG16B, H1-2, PHGR1, SLPI, CDK6, GPX2, TRIM31, CRIP2, AKR1C3, MT-ND3, ONECUT2, MSLN, GOLM1, S100P, TES, FTH1, TM4SF20, MT-ND2, SDC1, FABP5, IFI27, PRAP1, AKR7A3, HSPB1, CLDN4, SFTA2, ATP10B, MUC3A, FTL, CEACAM5, VSIG2, KRT18, FAM133B, PRSS3, KRT7, LYZ, DMBT1, ANPEP, MDK, S100A6, SEC61G, FGFR2, MYO6, MT-CYB, GAPDH, IFITM3, WFDC2, ATP1B1, AGR2, TM4SF1, TPPP3, ADIRF, LGALS4, TFF3, CAPZA2, SOX4, CAV2, MET, CD9, OLFM4, TFRC, FCGBP, IDH1, H1-0, GABRP, COXFA4L2, SPINK1, CST3

Column: media-1.xlsx-10_DGAC_and_Normal_scRNA-seq-Unnamed_2
Genes (98): H1-2, LIPH, VSIG2, TACSTD2, MT-ND2, IFI27, LAMB3, CAV2, PLAC8, VMP1, PSAP, ISG15, CCR7, CYP3A5, PNRC1, MUC1, LAMC2, KRT19, MYO6, DST, KRT17, UBC, TFF3, HLA-B, MUC20, MET, SPINK1, APOL1, MXD1, AKAP13, RHOF, CEACAM1, CTSB, EPS8L1, CYSTM1, B2M, RNF213, TIMP2, TM4SF1, HSPB1, TRIM31, S100P, FTL, SYT8, ANKRD36C, IDS, TES, ACHE, TSPAN8, ZBTB20, AGR3, IL32, FTH1, FBXO32, GPX2, KLK10, ISG20, TSC22D1, LAMA3, MUC13, SAT1, MUC3A, CLDN4, ATF3, GSN, PRSS3, ATP10B, CLDN18, SLPI, MDK, CD55, CDHR2, S100A6, ELF3, MT-CYB, PDZK1IP1, F3, TMC5, SOX4, CEACAM5, SFTA2, MYO15B, GDF15, RND3, PLAUR, PSCA, CD9, KLK8, COXFA4L3, CEACAM6, ATP1B1, CST3, TIMP1, SOCS3, BBC3, SYTL2, LGALS4, KRT7

Column: media-1.xlsx-10_DGAC_and_Normal_scRNA-seq-Unnamed_3
Genes (96): CD53, OR51E1, CST7, CAPSL, COX4I2, GPR42, ITGB2, RFX6, SRGN, KCNH6, UBE2QL1, LSP1, NEUROG3, AMER3, LAPTM5, SLC12A5, SLC6A17, MLN, DACH2, WNK3, HLA-DPA1, NKG7, HELT, ST8SIA3, GABBR2, CGA, PTPRN, SYT10, CELF3, FAM162B, CORO1A, NKX2-2, TAGLN3, CPLX2, INA, ANGPT1, SYT4, INSRR, DUSP26, CXCR1, HLA-DRA, CST2, KCNJ8, PCSK2, CCL4, FFAR3, KCNK16, SALL1, MYOCD, PPY, GMFG, LGALS1, ABCC9, PRL, PCDH19, SERPINA10, SRRM4, RXRG, SLC18A1, GZMA, C1QTNF7, CD52, ARHGDIB, RIPPLY2, VIM, NEUROD1, RAB39A, CCL5, CCL8, PTGFR, RPRML, PCSK1, GABRA1, HCST, TUBA1A, FCN3, TMEM190, RIMBP2, EMP3, SOX17, ACTL6B, CLEC2B, HLA-DRB1, RBPJL, HLA-DPB1, PPP1R17, ASIC5, TSC22D3, CCL13, MAG, SLC16A12, CCL18, GAST, BTBD17, TYROBP, ELAVL4

Column: media-1.xlsx-10_DGAC_and_Normal_scRNA-seq-Unnamed_4
Genes (100): ALDH3A1, TFF2, HSPA1A, LYZ, CLU, HLA-DRA, LTF, FOS, U2AF1, MT1E, REG3A, LCN2, CST3, PIGR, ATF3, MIA, CXCL17, MANF, CXCL2, HES1, KRT18, MUC1, HLA-DRB5, ZG16B, RGS5, TFF1, TMT1A, MMP1, FKBP2, ADIRF, AKR7A3, GKN1, GKN2, AQP5, MATR3, DNAJB1, SLPI, CCL20, CLDN18, REG1A, MT1G, KCNE2, LIPH, HLA-DRB1, VSIG2, ELF3, MUC6, SIK1, AKR1B10, TSPAN8, S100P, MUC5AC, MT-CO3, IGFBP2, MT2A, PSCA, PTP4A1, AADAC, SULT1C2, MT1X, IDH1, ALDH1A1, RNASE1, ATP1B1, PDZK1IP1, AGR2, MSMB, FAM3D, SPINK1, BPIFB1, ANXA10, EGR1, SAT1, GPX2, SEC61G, IFI27, CA9, GSTA1, CA2, HLA-DMA, HSP90AA1, PDE4C, RPS4Y1, PGC, RPS6, LGALS4, KRT19, ID3, ALDOA, GLUL, CXCL3, CD74, GOLM1, HSPA1B, HLA-DPB1, NBEAL1, CYSTM1, LIPF, AKR1C3, GAST

Column: media-1.xlsx-10_DGAC_and_Normal_scRNA-seq-Unnamed_5
Genes (93): ZNF292, MT-CO3, ENC1, KRT73, PCSK7, SULT1C2, MUC20, AGR3, DUSP4, SENP5, DLG1, POLR2B, MET, CPSF6, GOLGA4, VMP1, ELF3, LENG8, RNF168, GABRP, MT-CYB, OGT, MYO6, ATP1B1, ANKIB1, UBXN7, SYNM, ATP10B, TRIM31, KRIT1, EEF1A1, SDC1, HMBOX1, CD44, ATP13A3, TNFAIP2, ATR, TMC5, RNF175, MT-ND5, CEACAM6, FAM221A, LUC7L3, ANPEP, TRIM56, VPS13A, PCYT1A, FCGBP, TMEM44, LRRC28, CRIP1, GPX2, VEGFA, TFF3, SAT1, PHIP, MT-CO1, CPS1, POLR2J3, NKTR, CCT2, SPINK1, CDK6, ACAP2, EML4, NCBP2, ONECUT2, ANKRD36C, DYRK2, MT-ND3, FAM133B, IGF2BP3, LSG1, LYZ, IGF1R, KANSL1, CXCL3, LGALS4, CDCA7L, GOLGA8A, RNMT, PEX1, MT-ND2, KRT18, TNK2, S100A6, TFRC, GATAD1, ARID1B, ORM1, SOX4, MDM2, PAK2

Column: media-1.xlsx-10_DGAC_and_Normal_scRNA-seq-Unnamed_6
Genes (94): STMN3, GOLGA8B, CCL5, IKZF1, SPOCK2, IL7R, ITK, PDE3B, SLC2A3, LTB, PPP2R5C, SELL, GPR171, SORL1, ETS1, MT-ND3, IL32, CD84, SMCHD1, PCSK7, TBC1D10C, SPINK5, CLEC2D, FLT3LG, TXK, PIK3IP1, MT-CYB, TRAF3IP3, MMP7, NKTR, CD3E, TSHZ2, PTPRC, MT-ND2, CCR7, AAK1, LEF1, TCF7, CD3D, ARHGAP15, SLC1A3, CELF2, ITGA4, ANKRD44, ARHGAP30, DGKA, INPP5D, ACAP1, ANKRD12, GIMAP7, CAMK4, CORO1A, CD52, CASP8, LUC7L3, CXCR4, P2RY8, TESPA1, LAT, RORA, CCND2, ATM, LIMD2, STK4, PIM1, ODF2L, AKNA, TNFRSF25, MT-CO3, RIC3, TXNIP, SYNE2, MAL, CD2, CD37, CD6, GPR155, MYO1F, EVL, S100A2, MYC, BTG1, CYFIP2, EPB41, PTPN7, MT-CO1, BCL11B, RAPGEF6, LY6D, STAT4, LCK, TMC8, SPINK7, ZAP70

Column: media-1.xlsx-10_DGAC_and_Normal_scRNA-seq-Unnamed_7
Genes (97): MT-ND5, MUC5B, CELA1, CKS1B, VMP1, TOP2A, MESP1, VEGFA, DCLRE1C, OSR2, BCAM, PILRB, MIS18BP1, UNC45B, TACSTD2, STMN1, ACTB, CRABP2, NHLRC3, DGKZ, H1-0, GAMT, WNT7A, TFRC, LUC7L3, BPIFB1, CASP14, POLR2J3, FGF12, KRT18, HPCAL4, HMGB3, KRT72, DLG1, MAL, RGS10, CCNB1, PLEKHH2, SIAH3, CLEC17A, CDC20, UBE2S, SELL, CENPF, NPW, MT-CO1, CDKN2D, KRT73, MT-CYB, H4C3, KRT7, UBE2C, PTTG1, TCL1B, LTB, CKS2, H1-10, COL19A1, CCR7, HES4, RGS16, HMGB2, PHIP, GPSM2, HES1, CRIP1, LENG8, NR2F2, TFAP2B, NUPR1, PIF1, FAM111A, UBXN11, KLHL42, ARID1B, GAPDH, ISG15, IRF9, PTMS, RNF175, APOD, CRABP1, MT-ND6, MT-CO3, CALML5, SLCO3A1, SERHL2, MT-ND2, NDE1, BAMBI, KIF20B, RPS29, DUSP4, ELF3, H1-3, ATF6B, RRM2

Column: media-1.xlsx-10_DGAC_and_Normal_scRNA-seq-Unnamed_8
Genes (99): CCNB1, TFF3, PTTG1, LAPTM4A, ELF3, CENPV, UBE2C, CRIP1, SEC61G, GOLM1, FABP5, MT-ND3, ENC1, HSPH1, TFF1, CKS2, DMBT1, H1-0, STMN1, TOP2A, IFI27, H2BC9, CENPF, MT-ND2, HSPB1, REG4, TMC5, CTSC, H4C3, FTL, CA2, KRT18, ONECUT2, IDH1, APIP, AGR3, CA9, CLU, H1-3, S100P, SPINK1, GAL, IGF2BP3, GPX2, FAM133B, GAPDH, TSPAN8, MTMR4, IER5L, FCGBP, CDC20, UBE2S, SFTA2, MT-ND5, ANPEP, GPSM2, ASCL2, TNFRSF12A, CXCL3, AGR2, HES1, HMGB2, FABP1, FGFR2, FAM111A, CST3, CYSTM1, CEACAM6, S100A6, CKS1B, ADIRF, SDF2L1, LGALS4, CEACAM5, RRM2, CD320, LYZ, H1-2, KIF20B, ATP1B1, MT-CO1, MT-CO3, SDC1, SULT1C2, PRSS3, TFRC, WFDC2, MT-ND6, HSP90AA1, FTH1, TXNDC5, H3C8, ANXA10, GSTM3, HMGB3, MT-CYB, PIF1, WDR11, MDK

Column: media-1.xlsx-10_DGAC_and_Normal_scRNA-seq-Unnamed_9
Genes (93): PTPRC, CD37, GML, CXCR1, INSRR, DPEP3, ST8SIA3, CDHR1, PLN, ZDHHC19, GHRL, CCL5, CD3E, IL22, GIMAP7, PZP, KIR3DL1, SLC18A2, CD53, CNR1, UNC45B, CD209, PRSS57, CHIA, AMPD1, DACH2, CD52, TSC22D3, CD69, CCL8, IL5RA, TCL1B, CD2, TRAF3IP3, AMER3, CLEC17A, CST7, ACAP1, AQP8, SALL1, CXCR4, HDC, HCST, SPINK2, TNNT3, DDIT4L, RGS1, NALCN, CCL4, GZMM, FGFBP2, LAPTM5, CD247, UNC80, SRGN, GRAPL, OR51E1, MYO1F, CLEC2D, IKZF1, GZMH, GZMA, TMEM244, NEFM, ZMAT4, KLRD1, GNLY, CTSW, SLC4A10, FCGR3B, LZTS1, GMFG, C4orf50, LINGO2, IL2, TTC24, GZMK, KLRB1, ACTL6B, CD3D, SRRM4, UBE2QL1, PIANP, NKG7, LCN8, EVL, FAM162B, RBPJL, IL7R, EVI2B, RGPD3, LIM2, SERPINA10

Column: media-1.xlsx-10_DGAC_and_Normal_scRNA-seq-Unnamed_10
Genes (95): PTMS, EDIL3, BPIFB1, CRIP2, ID2, KRT81, CRABP1, SSR4, ADIRF, ELF3, ISG15, OSR2, DUSP4, LRRC26, YPEL3, GAPDH, BNIP3, TFF3, SPRY1, ZNF75A, GATA3, SERHL2, INSR, FGF12, MT-ND5, BAG3, LRBA, TRPS1, MT-CO3, ASCL2, RGS16, HES4, GAMT, RPS29, PLEKHH2, TCEAL4, CITED2, UCP2, AGR2, BAZ1A, CASP14, MT-ND2, TFAP2B, MT-CYB, APOD, QPRT, MUCL1, LY6E, CALML5, NR2F2, NUPR1, CNN3, ANKRD30A, CST6, SEC61G, CST3, BAMBI, KRT19, S100A6, SPAG4, ATP6V0E2, XBP1, ISG20, BEX4, IFITM3, TFF1, VAMP5, MXD4, KRT7, LRRC15, IFI6, SLCO3A1, CA5B, HMGB3, CRABP2, RPS6, RGS4, CLDN3, SYNGR1, TACSTD2, SMARCA2, H1-10, RGS10, SNCG, NHERF2, BST2, NPW, MESP1, NUCB2, IRF9, BCAM, A1BG, MUC5B, MUC1, CLIC3

Column: media-1.xlsx-10_DGAC_and_Normal_scRNA-seq-Unnamed_11
Genes (99): PLAGL1, TNFRSF12A, SCNN1G, IGF2BP3, BEX2, NCOR1, F3, SEC61G, FAM184A, CENPV, AKR7A3, CKS1B, NHERF2, FABP5, RRM2, TMED6, BEX5, HMGB3, LRRIQ3, RDX, PGC, HPGD, SEL1L3, ACTB, STMN1, TFRC, H1-2, C1orf174, MUC1, ATP1B1, CLU, CD320, SDF2L1, G0S2, RAMP1, ISG15, PTGER2, HSP90AA1, FTL, FST, HES4, CTSC, PTTG1, CAPS, CKB, CDCA7L, LRRC24, AGR2, KRT19, CXCL3, PARM1, CRELD2, AQP5, MMP1, DMBT1, IDH1, DKK1, CAPZA2, S100P, GAPDH, CLDN18, CYSTM1, HILPDA, S100A6, PTGR1, ALDH1A1, HSPB1, THEM4, TSPAN8, LGALS4, ID3, TXNDC5, UBE2S, KRT18, ZNF287, CCT2, SLC6A19, TTC19, REG1A, MFGE8, NTS, RAB3C, TUBA4A, H3C8, RGS5, MEGF11, LYZ, KCNE2, UBE2C, SH2D2A, UPK1B, CA2, FTH1, DDTL, GSTM3, H2AC8, CFAP276, TFF1, TMEM175

Column: media-1.xlsx-10_DGAC_and_Normal_scRNA-seq-Unnamed_12
Genes (98): GHRL, PCSK1N, JUNB, RPL21, SIAH3, HSPA1A, DIRAS3, CAMK2B, IGFBP2, SCGN, WFDC2, UCP2, CRYBA2, KRT73, MAOB, GC, SEC11C, JUN, FOS, MT1F, PAM, QPCT, RNF175, CPE, WNT7A, VTN, MAP1B, HDC, KRT1, SNAP25, TM4SF4, ARX, CYSTM1, RAB3C, LY6H, TERF2IP, MDK, SERPINA1, RPS27, SOX4, CHGA, DMKN, NEURL1, RFX6, CHGB, F10, TTR, GFRA3, SCG5, TMEM176B, RBP1, RIMBP2, NEUROD1, CLU, ACSL1, VSTM2L, GPX3, MS4A8, FKBP2, ALDOA, APOA1, ANKRD55, KRT72, U2AF1, CBX6, BEX1, IER2, SCG3, MATR3, PKIB, TUBA1A, SLC18A2, MT1E, AZGP1, HEPACAM2, KLHL34, FTH1, INSM1, S100A1, CST3, FGF14, BEX2, PTPRN, PHGR1, KLK11, PDIA2, ALDH1A1, HPCAL4, STMN2, SSR4, BTG2, TMEM176A, KCTD12, STMN1, EGR1, NBEAL1, MT1G, LY6D

Column: media-1.xlsx-10_DGAC_and_Normal_scRNA-seq-Unnamed_13
Genes (88): GPR171, ACTB, AKAP12, CD3G, LCK, TTC24, MET, IL7R, LTA, KLHL34, SNRPN, CLEC17A, IL5RA, CELA1, CUBN, WNT1, CD48, OPRM1, STMN3, TRAT1, GAL, LCN10, CXCL5, ANKRD55, RBP1, CD3E, MAL, NELL2, CAV2, HEMGN, KRT73, CD8B, HSF5, LDHB, LGALS1, WNT10A, PIANP, CCR7, TUBB3, CD7, PVRIG, MMP7, GML, SKAP1, CAV1, LCN8, PHLDA1, OR4D1, CD3D, CDHR1, DPEP3, KRT1, RNF175, HPGD, TMEM244, KRT72, TGFBI, ORAI2, AREG, TES, CXCR5, KLK6, IL32, CCDC141, ANXA1, ZNF80, ZDHHC19, RPL21, ACER1, UNC45B, GREM2, SELL, LEF1, CAPZA2, RGPD3, CPA5, CALB1, CAMK4, CHRNA1, IGFBP6, GRAPL, OCM, PIK3IP1, ASB15, LTB, IL2, DMKN, GLB1L3

Column: media-1.xlsx-10_DGAC_and_Normal_scRNA-seq-Unnamed_14
Genes (99): PTGR1, RPS29, DPEP1, CLDN4, MTTP, AKR7A3, MT1E, GLRX, ZG16, TMEM176A, ALDOA, FAM3D, AKR1C3, SULT1A2, KRT20, ARL14, IFRD1, MYO15B, CST3, MUC13, CDKN1A, FKBP2, CTSS, TMEM176B, SAT2, GSTA1, PHGR1, REG4, RBP2, FABP1, ACTB, AOC1, ALPI, PRSS3, MT-CO1, IFI27, S100A6, AGR3, ALDH1A1, COXFA4L3, FABP2, CD68, SLC6A19, LGALS4, NR4A1, APOC3, ALDOB, AZGP1, SI, APOB, CPS1, PLAC8, TM4SF4, GSN, CREB3L3, PRAP1, NCOA7, FTL, SIK1, MT-ND3, NPC2, CDHR5, APOA1, APOA4, AKR1B10, CLDN3, CYP3A5, PDE4C, CYSTM1, ANXA13, KRT19, PTP4A1, U2AF1, C11orf86, IL32, MOGAT3, MT2A, RPS6, REG1A, PCK1, ELF3, PDK4, ADIRF, TSPAN8, ANPEP, CCL25, FTH1, CDHR2, PIGR, AADAC, MDK, MXD1, TMPRSS15, KHK, TM4SF20, MT1G, RPS27, HPGD, LIPH

Column: media-1.xlsx-10_DGAC_and_Normal_scRNA-seq-Unnamed_15
Genes (98): KRT18, PRAP1, MUC1, SPINK1, HES4, TIMP1, SLPI, PKIB, KLK8, TFF3, LYZ, DUSP2, MT-ND5, KRT7, LAMB3, PRSS3, CMAS, SSR4, MAOB, LCN10, KLHL34, FABP5, LAMA3, CCK, BMAL2, CD68, CCDC27, HSP90AA1, LEPROTL1, COL19A1, TUBB3, PSAPL1, ST3GAL1, CTSB, GAL, S100P, S100A6, TM4SF1, MFGE8, LY6E, PLAUR, GPX2, LDHB, ANKRD36C, H1-2, SLC5A5, RGS5, IGFBP2, FTL, PHLDA1, TPM2, MDK, RAMP1, ISG15, AGR2, GAPDH, CDHR2, UBE2S, KLK7, APOA1, ZDHHC19, PSAP, VMP1, MT-CO3, SFTA2, GSTM3, DUSP4, CLU, PSCA, MT-ND2, NPW, RPS4Y2, CYSTM1, IFI30, FTH1, KRT19, MSMB, RPS4Y1, ATP1B1, EGR1, CLDN4, ANXA10, IFI27, TCL1B, CLDN18, PRSS1, CYTH1, KRAS, SEC61G, CST3, TFF1, MT-CO1, DKK1, KLHL42, ADAM28, IL22, MCL1, LGALS4

Column: media-1.xlsx-10_DGAC_and_Normal_scRNA-seq-Unnamed_16
Genes (92): CLCNKA, SLC12A5, PRSS35, CAPSL, ALPL, CSF2, RBM11, NKX2-3, CLCA1, SFRP1, MFAP5, KCNK16, GAPDHS, DNAJC28, LRRC43, GJA4, H4C12, BMP8A, KRT40, TREML2, EVC2, TMEM255A, ST6GALNAC2, CCL18, IL24, GSG1, PPP1R17, FKBP1C, CXCL9, ESM1, AMDHD1, SELE, STARD6, GLIPR1L2, SMIM43, REEP2, CA1, ASB12, HTR1E, TM4SF19, SCARF2, MEGF11, MORN5, DGKI, CGA, SYCN, DCLK2, MYH15, STAC, CCL23, SYNDIG1, LRFN2, FSIP1, LYAR, VPREB1, GCK, CALCB, RORB, ZDHHC15, CBY2, TSSK4, FAM181B, PGAM4, TLL1, SULT4A1, DPYSL4, WSCD1, GP9, PMCH, SPINK6, JPH4, ST6GALNAC5, LRFN1, BRDT, BMP3, TNFRSF9, SLC16A14, PPBP, GALNT15, FAM228A, ZNF365, SLC6A17, CWH43, PKIA, IQSEC3, NGFR, ADH7, CD1E, ZNF521, RAB39A, MAG, NUDT11

Column: media-1.xlsx-10_DGAC_and_Normal_scRNA-seq-Unnamed_17
Genes (99): EMP3, SAMHD1, FGL2, FCN1, CPVL, GMFG, NCF2, AP1S2, CD53, SERPINA1, TIMP1, HLA-DMA, HCST, CYBB, CD37, MS4A6A, HCLS1, ARRB2, HLA-DPB1, FCGR1A, MNDA, SRGN, CEBPB, CD14, MAFB, CTSB, IFI30, CD86, ARHGDIB, SLC11A1, FCGR2A, FOS, LILRA5, AIF1, CLEC7A, VIM, LY96, HCK, ITGB2, ZEB2, RNF130, HLA-DPA1, PSAP, TYROBP, CST3, LY86, CD68, HLA-DRB1, LRRC25, CD52, ACTB, C1orf162, NAMPT, LILRB4, CSTA, GLIPR1, BCL2A1, S100A4, MPEG1, LCP1, FCER1G, FTL, CSF1R, CTSS, TNFSF13B, SAT1, S100A9, SPI1, EVI2B, CD36, LAPTM5, FTH1, FPR1, LSP1, VCAN, PLEK, CFP, ALOX5AP, IFITM2, HLA-DQB1, RGS2, TGFBI, HLA-DMB, STXBP2, NPC2, B2M, LGALS1, HLA-DQA1, HLA-DRA, TYMP, MS4A7, LST1, S100A8, GPSM3, CFD, RNASE6, CORO1A, CD74, MEF2C

Column: media-1.xlsx-10_DGAC_and_Normal_scRNA-seq-Unnamed_18
Genes (93): IRF8, P2RX5, SPRR2A, HLA-DPA1, MAB21L2, GNG7, S100A7, ADAM28, LTB, TCL1A, FCN3, LY86, BLK, PTHLH, CD79A, BTK, POU2F2, PI15, CD79B, ARHGAP24, AFF3, HLA-DQA1, MS4A1, HLA-DMB, CD83, SUCNR1, ALPI, LBP, CYP3A4, TNFRSF13C, S100G, CD40, VPREB3, ANKRD1, ACTBL2, HAPLN2, PRKCB, ENPP7, UPK2, NPPB, C4B, OTOP3, HLA-DMA, BANK1, SLC6A17, CIMIP1, SLC30A10, AVPR1A, MT1B, CD22, BTG1, FCRLA, PCDHGC3, RPL21, HLA-DOB, HLA-DQB1, HLA-DRB1, CD72, HLA-DPB1, HVCN1, CRYGD, EDN2, FGF1, SPIB, BCL11A, NCF1, CGA, CD52, ASIC5, LAPTM5, NCCRP1, FCER2, CA1, BIRC3, ORAI2, CAPSL, CD74, FCRL1, RCSD1, APOB, HLA-DRA, KRT79, REL, CD19, HLA-DRB5, OR6A2, CXCR4, PADI1, LAT2, STC2, PPM1E, MEF2C, CD37

Column: media-1.xlsx-10_DGAC_and_Normal_scRNA-seq-Unnamed_19
Genes (99): NUCB2, SEC11C, DNAJC3, IER2, JUN, DERL3, ITM2C, GHRL, RPL21, JUNB, FOSB, MANF, CCR10, H2BC12, GNG7, TNFRSF17, CD79A, HERPUD1, LGALS1, CITED2, CRELD2, PGA3, EMP3, ISG20, ELL2, CD69, HSH2D, YPEL5, B2M, CD38, XBP1, SPCS2, HLA-DQA2, SPAG4, DUSP5, BTG2, FKBP11, IFNAR2, NFKBIA, ICAM2, MEF2C, ATP4A, LIPF, EAF2, FOS, CD27, DNAJB1, TNFRSF13B, PGC, FKBP2, UBE2J1, ABCB9, SEC61G, RPS27, ZFP36, DNAJB9, SRGN, TRAM1, TSC22D3, TRIB1, WDR74, PPP1R15A, HSPA1B, CPNE5, CD74, CD79B, PNOC, TXNDC5, MCL1, TXNDC11, ZBP1, MZB1, TXNDC15, ANKRD28, HSPA1A, DUSP1, JSRP1, HSPA5, RGS1, LY96, SSR4, SDF2L1, TMEM107, POU2AF1, A1BG, FCRL5, PIM2, PTPRCAP, UBC, MEI1, EVI2B, PKHD1L1, SLAMF7, RASGRP3, PABPC4, SPINK2, FTL, PRDM1, IRF4

Column: media-1.xlsx-10_DGAC_and_Normal_scRNA-seq-Unnamed_20
Genes (99): KRTAP2-3, SRGN, GLIPR2, CCL4, GZMA, S100A4, RPS4Y1, FGFBP2, HLA-DPA1, KLRD1, CD96, GNLY, RPS29, FYN, RPS27, CD8B, C6orf15, LSP1, GZMK, CXCR4, RASAL3, CD3G, HCST, ITM2C, HOPX, CD44, IFNG, ITGB2, IL32, CCL5, CTSW, GMFG, CD3E, SAMD3, MYO1F, CD37, ALOX5AP, CD6, NKG7, HLA-B, TBC1D10C, HLA-DPB1, CD48, IL2RG, ACAP1, TSC22D3, CD247, CD53, LCP1, ID2, CST7, CHST12, LAPTM5, WIPF1, KLRG1, LGALS1, PTPRC, ARHGDIB, PRF1, LAG3, HLA-F, RPL21, PPP2R5C, LCK, KLRK1, B2M, VIM, CMC1, CD2, LIME1, FGF20, BTG1, CRIP1, ANXA1, LAT, EMP3, CD3D, ZNF683, RAC2, GZMM, EOMES, CLEC2D, GZMH, APOBEC3G, EVL, CORO1A, APOBEC3H, SPRR2D, LYAR, PSMB9, FCRL6, CXCR3, CD8A, CLEC2B, STK17A, MATK, GZMB, CD52, TXNIP

Column: media-1.xlsx-10_DGAC_and_Normal_scRNA-seq-Unnamed_21
Genes (99): LY6E, GZMB, CCL4, NCR3, AOAH, PRF1, PYHIN1, IFITM2, IL2RG, BIN2, IL2RB, SRGN, CLIC3, CLEC2B, XCL1, IFITM1, CST7, KLRK1, GZMM, KLRC3, FCER1G, TSC22D3, CD7, WIPF1, LSP1, ACAP1, EEF1A1, EVL, CMC1, CCL5, GNLY, CHST12, HLA-B, PLAC8, ITGB2, BTG1, TNFRSF18, FMNL1, CD37, TXK, MATK, RPS27, B2M, HOPX, KLRB1, CD247, KLRF1, CORO1A, SAMD3, APOBEC3G, CCL3, RASSF1, ALOX5AP, TBC1D10C, C1orf21, GLIPR2, RPL21, CD53, TYROBP, TMIGD2, ID2, SUN2, LCP1, HCST, FCRL6, HLA-F, GZMA, CTSW, XCL2, RPS29, MYO1F, TGFB1, CXCR4, DOK2, KLRC1, CD300A, NKG7, FCGR3A, LIMD2, S100A4, DDIT4, STK17A, LAPTM5, PTPRC, GZMH, SH2D1B, TXNIP, FGFBP2, LAT2, RPS3A, FGR, CD52, RAC2, PTGDR, ARHGDIB, PIP4K2A, KLRD1, MAPK1, GMFG

Column: media-1.xlsx-10_DGAC_and_Normal_scRNA-seq-Unnamed_22
Genes (97): SELL, STING1, ANKRD1, GUCA1C, SLC2A3, SLC6A17, CD2, GMFG, GIMAP5, UNC80, GJA4, IFITM1, PCSK2, NKX2-2, BTG1, LEF1, TCF7, TMEM190, GPR42, RXRG, RGS10, FCN3, CD52, GIMAP4, KCNK2, RCAN3, RFX6, FLT3LG, TMPRSS15, MAL, INA, CD3E, ACTB, SOCS3, AKAP12, GPSM3, LAT, ASIC5, PIK3IP1, ACAP1, AMER3, CYP3A4, CD3D, S100A4, OTOP3, TNFRSF25, ALPI, SPRR2A, MT1B, SPOCK2, HELT, PCSK1, SOX17, EVL, JUNB, CGA, ARHGDIB, SERPINA10, AQP3, CXCR4, FFAR3, CCR7, SRRM4, CRYGD, SUCNR1, LTB, LCK, B2M, LDHB, VIM, MYOCD, IL32, KRT79, CD48, PIM1, CD3G, CELF3, CPLX2, CST2, ENPP7, ST8SIA3, GIMAP7, LEPROTL1, APOB, SYT4, CORO1A, S100G, IL7R, KCNK16, PPY, FGF19, LAMB4, GABBR2, CAPSL, PCDH19, GPR171, CIMIP1

Column: media-1.xlsx-10_DGAC_and_Normal_scRNA-seq-Unnamed_23
Genes (99): STC2, CALCA, GRIK2, UPK2, KLK8, ST8SIA3, RBP1, PPY, ENPP7, TMEM190, BDKRB1, DNAI1, C4B, S100A7, RASL12, LAMB4, C6orf15, CPLX2, FDCSP, MAP1B, INA, TUBB2B, KLK5, MORN5, LHX9, SPRR1B, BTBD17, MYOCD, KCNK16, NCCRP1, CST2, CNN1, RXRG, HSD3B1, PTHLH, GNRH2, ACHE, PCOLCE2, CIMIP1, HELT, PRR9, RIMS1, SPRR2F, NNMT, KLK6, SRRM4, GABBR2, SPRR3, FGF20, CSRP2, HAS1, NPY, SLC6A17, SPRR2D, FGF1, KRT6A, CRYGD, CST1, DPYS, KRT23, ITGBL1, CAPSL, KRT79, AKAP12, SPRR2A, CSDC2, SERPINA10, GUCA1C, NPPB, AMER3, MAB21L2, SFRP4, EREG, SUCNR1, NKX2-2, PAEP, ST6GALNAC5, IGFBP1, PCSK2, FGF19, PCSK1, GUCA2A, ACTBL2, SYT1, KRTAP3-1, BMP5, ASIC5, ACTL6B, VTN, KCNK2, GPR42, KRTAP2-3, ANKRD1, UNC80, CERS1, SYT4, CGA, PLD5, TNC

Column: media-1.xlsx-10_DGAC_and_Normal_scRNA-seq-Unnamed_24
Genes (88): PCDHGC3, TRIM40, SHC3, MT-ND2, TAF7L, SLC30A10, OR6A2, NCCRP1, FGB, CIMIP1, SPRR3, FGF19, ACTBL2, KLK5, LBP, SPANXB1, CRYGD, DSG1, CERS1, PADI1, OTOP3, DLX1, C6orf15, STC2, CSRP2, TMPRSS11E, GIP, S100A7, ANKRD1, FGF20, DHRS2, S100G, PTHLH, MT-CYB, CNN1, MAB21L2, KRT79, ART5, SPRR1B, AVPR1A, PI15, HAPLN2, SHBG, KLK6, RASL10B, DKK1, KRTAP2-3, SUCNR1, CA1, SPRR2A, LRIT3, IL32, PAEP, CAPN14, CAPSL, GRIK2, CFAP144, SACK1C, CYP3A4, APOA2, SPMIP5, MMP9, GDF5, CASKIN1, DNAAF6, GUCA1C, SPRR2D, UPK2, GUCA2A, LUZP2, EXD1, ADCY10, NPPB, ACTA1, C12orf56, CGA, EDN2, FGF1, KRT6A, C4B, ENPP7, AKAP12, FGG, MT1B, EREG, SRL, PPM1E, QRFPR

Column: media-1.xlsx-10_DGAC_and_Normal_scRNA-seq-Unnamed_25
Genes (90): SHBG, GDF5, PPY, MMP9, GPR173, KLK5, FDCSP, KRT23, LAMB4, NPPB, STC2, PI15, MUC16, GIP, DKK1, PAEP, TMEM190, DHRS2, ANKRD1, EDN2, CAPSL, SPRR2D, KCNMA1, EREG, LHX9, KCNK2, GNRH2, CGA, HELT, AKAP12, UPK2, PADI1, CYP27C1, SLC6A17, SPRR1B, HAS1, CST1, FGF1, ADCYAP1, SPANXB1, CCL26, SPRR2A, C6orf15, KRT79, GUCA2A, CIMIP1, CSRP2, KRT6A, LUZP2, MAP1B, MAB21L2, CERS1, KLK6, EPHA3, ART5, FGF19, KRTAP2-3, TUBB2B, BMP5, NPY, CFAP144, BTBD17, DPYS, RASL12, RPGRIP1, TNC, CRYGD, TMPRSS11E, S100A7, CST2, GUCA1C, GRIK2, PCSK2, PTHLH, ACTBL2, DSG1, MORN5, NOS2, SFRP4, SPRR3, C4B, NCCRP1, OR6A2, SACK1C, PCDHGC3, ST6GALNAC5, CSPG4, CNN1, SHC3, C5orf46

Column: media-1.xlsx-10_DGAC_and_Normal_scRNA-seq-Unnamed_26
Genes (100): ANXA6, CD3G, CD74, S1PR4, ARHGAP30, RAC2, CD3D, CLEC2D, CRIP1, RRM2, LGALS1, LCP1, ITGA4, CD247, TUBA4A, ITM2A, PSIP1, LDHB, HCLS1, H4C3, RASGRP2, EMP3, MSN, EMB, LIME1, EEF1A1, SIT1, FNBP1, GYPC, STK17A, HLA-DRB1, LSP1, HLA-B, MYO1G, CD3E, ARRB2, SRGN, CD53, GIMAP4, CNN2, TBC1D10C, UCP2, HMGB2, ACTB, S100A4, LAT, GNG2, RCSD1, PPP1R18, RNASEH2B, PTPRC, PTTG1, IL2RG, WIPF1, STMN1, CCL5, TUBA1A, CD2, NKG7, ARHGEF1, HCST, TRAF3IP3, BIN2, LCK, MAP4K1, CD8A, ZAP70, FYN, IL32, ELOVL5, B2M, CD52, RAB27A, HLA-DRA, CLEC2B, TOP2A, CORO1A, WAS, RPS6, CXCR3, GAPDH, LIMD2, GIMAP7, ARHGDIB, EVL, HLA-DPB1, MT2A, VIM, RGS10, CENPF, GPSM3, IFI16, FMNL1, LAPTM5, CD6, MRPL10, MYO1F, GMFG, HLA-DPA1, PSMB9

Column: media-1.xlsx-10_DGAC_and_Normal_scRNA-seq-Unnamed_27
Genes (99): COL6A2, ARID5B, ALDH1A3, NPC2, IL6ST, EGFL6, MMP2, DCN, LAMA4, CFB, COL6A1, PRSS23, SPARC, VCAM1, RARRES2, C1R, NNMT, TNXB, POSTN, MYL9, FN1, TMEM176A, IFITM2, TGFBI, MAF, CAV1, LUM, CRYAB, IGFBP7, THY1, PTMS, PMP22, PTGIS, CD248, TUBA1A, FLNA, MT1E, TAGLN, IGFBP6, CALD1, TMEM176B, MGP, MYLK, CLIC4, PTN, COL1A2, RARRES1, SOD3, TM4SF1, COL1A1, SDC2, CNN3, SERPING1, CCDC80, PDGFRA, AXL, C1S, TUBB6, FLNC, C3, LOX, PLAT, PTGDS, MT2A, COL5A1, FBLN1, VIM, HSPB1, CFH, SLPI, FHL1, TIMP2, AEBP1, EMP3, SOD2, IGFBP4, EMILIN1, EFEMP2, PDPN, ACTA2, PAPPA, DES, EFEMP1, FSTL1, IL1R1, NUPR1, DAB2, COL5A2, CALB2, COL3A1, TIMP1, UPK3B, IFITM3, TPM2, IFI27L2, LGALS1, PCOLCE, TSPAN4, GYPC

Column: media-1.xlsx-10_DGAC_and_Normal_scRNA-seq-Unnamed_28
Genes (100): MEF2C, B2M, ENG, PLVAP, MSN, TM4SF18, RGCC, SRGN, RBP7, BCAM, ECSCR, RDX, EGFL7, COL15A1, TCF4, IGFBP4, IFITM1, GNG11, ESAM, EPAS1, FABP5, GIMAP7, CLEC14A, IFITM3, LIMS2, TMEM88, KDR, RPS6, VAMP5, CYYR1, LDB2, GIMAP4, RNASE1, TGFBR2, GIMAP5, TIMP3, FAM167B, PODXL, VWF, TM4SF1, RAMP3, CD320, TACC1, CLDN5, TMEM204, NOTCH4, CDH5, HSPB1, LAPTM4A, CD93, EMCN, AQP1, ITM2A, ID3, SLCO2A1, CD74, HLA-DRB1, GIMAP6, STOM, CLIC4, CALCRL, HEG1, SPARCL1, MGP, TXNIP, IGFBP7, A2M, SPARC, HLA-DRA, CAV1, SOX18, JAM2, PCDH17, ICAM2, LPAR6, COX7A1, CALD1, RAMP2, CD34, VIM, IFI27, CRIP2, CNN3, CXCL12, LIFR, COL4A2, HLA-DPA1, TSPAN7, FLT1, PRSS23, TSC22D1, MYCT1, NHERF2, IFITM2, MMRN2, ACVRL1, COL4A1, HLA-B, GSN, SYNPO
